Paper: PMC6071998
Source: Rummagene, which extracts columns of genes from supplementary tables. Genes are given as human symbols even where the study used another organism, and not in the table's order.

Column: pone.0200694.s002.xlsx-Fst-hgnc_symbol
Caption: the dairy and beef Gir populations based on Fst, iHS, and XP-EHH approaches (see **S1 File**)  Intergenic regions harboring signatures of selection in the Brazilian Gir cattle.(XLSX)  Click here for additional data file
Genes (137): A1CF, ABAT, ACTN1, ADAM2, ADARB2, ADCY9, AFP, AHI1, AKAP11, AMOTL1, ANKRD17, ANKRD55, ARHGEF10L, ARHGEF4, ARHGEF7, ASIC2, ATG12, BCO2, BMP6, BNIP5, BRINP2, BRSK2, CADM1, CCDC68, CDH10, CEP295, CFAP299, CLSTN1, CNTN3, COL8A1, CORO1C, CRPPA, CSNK1G1, CTNNA2, CTSD, DAAM1, DIAPH3, DIP2C, DNAH8, DNM1L, EGFR, EHD4, ELOVL6, EPB41, ERBB4, ERMP1, FAF1, FAH, FAIM, FAT3, FBXL2, FCHSD2, FTO, GALNT14, GALNTL6, GIT2, GRIK2, HS3ST5, HTR3B, IL10RB, IL16, INVS, IRF1, KCNMA1, KCTD20, KDM4C, LMNTD2, LPP, LRRC8D, MAGI3, MAP1A, MATN2, NAAA, NF2, NME5, NSG1, OTOGL, PAH, PEX5L, PIGN, PLCB4, PLD5, PLXDC1, POLN, POLR2D, POLR3A, PPP2R5C, PRDM10, PRIM2, PRKG2, RALGPS1, RBMS1, RCOR1, RHBDL3, RXFP1, SCAF11, SCFD1, SCN5A, SEC16B, SFMBT2, SHOC2, SMYD3, SOX30, SPEF2, SRL, STK33, SUCLG2, SYNE2, SYNE3, SYNPO2, TBC1D22B, TBC1D30, TCIRG1, TECPR2, TJP2, TMC6, TMEM117, TMEM132C, TMPRSS11E, TMPRSS15, TOX, TRAPPC9, TRUB2, TSC22D4, TTBK2, UBA3, UBR4, UBTD1, UNC79, VAV3, VPS13C, VWC2, WWOX, ZBTB8A, ZFAND3, ZFHX4, ZPBP

Column: pone.0200694.s002.xlsx-iHS_dairy-hgnc_symbol
Genes (42): ABCG5, AGAP1, APBB1, ASCC3, BBOX1, BFSP1, CAMKMT, CLPB, CNTN3, CPS1, CSMD2, CTIF, CTNNAL1, DUSP10, EDARADD, EML1, GIGYF2, GPR158, KCNIP4, LCORL, LZTS1, MACF1, MALRD1, MINDY3, NCAM1, NCAPG, NUMA1, PAFAH2, PAK1, RAB18, RAMP1, RECQL5, SBF2, SLC24A4, SLC6A17, STK33, SUMF1, TBX4, TMEM117, TNFSF8, VSTM2L, WDR25

Column: pone.0200694.s002.xlsx-iHS_beef-hgnc_symbol
Genes (23): ACMSD, ADAMTS3, AFG2A, ART3, ATAD2B, BCL11A, CAPN13, CCDC158, CTNNA2, CXCL8, EPHA5, FAM184B, GABRB2, GC, NRCAM, RASSF6, RELL1, RPAP2, SEMA3D, SLC24A4, SLC25A21, SLC6A15, ZFYVE16

Column: pone.0200694.s002.xlsx-XPEHH_dairy-hgnc_symbol
Genes (93): AAK1, ADAMTS3, AFP, AKAP6, ALPK2, ALX1, ANKRD17, ANKRD22, ANTXR1, ANXA3, ANXA4, APLF, ARHGAP25, ASIC5, B3GNT2, BCL11A, C12orf71, CA12, CAPN13, CAPN14, CATSPERB, CCDC88C, CCT4, CFAP299, CLIP4, CSNK1G1, CTNNA2, DCK, DNAH8, DUSP10, ELMOD3, EPHA5, FRAS1, GALNT14, GC, GKN1, GNG2, GRSF1, GUCY1A1, GUCY1B1, IL1RN, ITPK1, JCHAIN, KCNK3, LCLAT1, LIPM, LRFN5, LRRC52, MALT1, MAP1A, MAPDA, MIPOL1, MXD1, NCAM1, NUBPL, PBX1, PELI2, PIK3C3, PTCD3, RALGAPA1, RASAL2, RASSF9, RIMBP2, RIN3, ROBO1, SERPINA6, SLC24A4, SLC25A21, STAP1, STX2, SUCLG1, SULT1B1, TBC1D22B, TC2N, TLN2, TMEM117, TMPRSS11A, TMPRSS11E, TMPRSS11F, TMTC2, TOGARAM1, TPMT, TRAM2, TRIP11, TTC12, TTC6, TUBGCP4, UAP1, UNC79, USP34, VPS13C, ZFAND3, ZSCAN29

Column: pone.0200694.s002.xlsx-XPEHH_beef-hgnc_symbol
Genes (7): DNAH7, FBLN2, HECW2, SLC8A2, TRRAP, UGT1A1, WNT7A

Column: pone.0200694.s002.xlsx-QTLdb-hgnc_symbol
Genes (35): AFG2A, ANXA4, APBB1, ASIC2, BFSP1, CFAP299, CNTN3, CTSD, DAAM1, EDARADD, EGFR, FAM184B, FCHSD2, FRAS1, FTO, GC, IL1RN, KCNIP4, LCORL, MATN2, NCAM1, NCAPG, NF2, NRCAM, PAK1, PIGN, RASSF6, ROBO1, SMYD3, TMTC2, TOX, TRAPPC9, VAV3, VSTM2L, ZFHX4
